Paper: PMC3457980
Gene lists read by software from the paper's tables and supplementary files (Rummagene). Names were converted to human gene symbols, whatever the organism studied; row order is not kept.

Column: pone.0046251.s011.docx-0-Table_S4_The_10_most_up_regulated_genes_in_FET_siRNA_transfected_HEK293_cells_1
Caption: up- and down-regulated genes in siFUS-, siEWS-, siTAF15-, and siFUS+EWS+TAF15-transfected cells are summarized in **Table S4**  The 10 most up regulated genes in FET siRNA transfected HEK293 cells. (DOCX)  Click here for additional data file
Genes (28): COL3A1 TMBIM1 CHGA GOLGA7B BAGE3 KRT222 ABCF2 GCSAM SMURF1 ST8SIA5 DIP2A GPR26 FAABTP CYP2E1 SYP RUNDC3A SLITRK1 ACTL6B CYB561 NEUROD6 NDRG2 RAD51B AP3B2 FOXK1 CELF3 CPLX1 DCDC1 ADAM10

Column: pone.0046251.s012.docx-0-Table_S5_The_10_most_down_regulated_genes_in_FET_siRNA_transfected_HEK293_cells_1
Caption: genes in siFUS-, siEWS-, siTAF15-, and siFUS+EWS+TAF15-transfected cells are summarized in Table S4 and **Table S5**  The 10 most down regulated genes in FET siRNA transfected HEK293 cells. (DOCX)  Click here for additional data file
Genes (24): RCAN1 BMP2 MAP6 SLC7A11 AGPAT4 INHBE H2AC6 TCTN1 PCBD1 BRCA1 ETV5 BCKDHB PLXND1 CERK CCN2 SPRY4 EGR1 ETV4 SHISA2 SMIM14 DUSP4 MAFB FOS GEM

Column: pone.0046251.s018.xlsx-Ark1-Unnamed_1
Caption: of 293 DEGs for TAF15 are identified, but this correlation is not statistically significant (**Table S11**)  Comparison of DEGs and genes identified by CLIP by Hoell et al., 2011. (XLSX)  Click here for additional data file
Genes (148): ALG10B BRCA1 GATA6 NOL12 ATF3 YWHAE USP28 METTL9 L3HYPDH TSC22D3 TXNIP PDE5A UNKL CEBPB BMP2 PLEKHB2 BCL2 MAP3K3 BABAM2 PHC3 RAB23 APP SLC25A53 INSIG1 EGR1 VEGFA SPRED2 GOSR2 FNDC3A SLC6A9 EPHA3 TSPAN12 STAC OTUD1 PMAIP1 ETV5 NEBL ADAM10 RPS6KA2 PPP1R3F LRRC17 UBE2V2 DFFA RPL36 FSIP1 ARHGAP5 GNL3 CBX2 USP16 TNFAIP3 ZNF211 PEX3 VCL EHMT1 WDR27 WDR4 ANXA2 SEC31B RAD51B URI1 HOXB2 DNAL1 RARA MAD2L1 CSTF3 CSNK1G3 TAF15 RGMB GMPPB SUSD5 AXIN1 KHSRP SERINC3 FAAH2 ACOX1 DIDO1 RBMS3 TERF1 TDG ACSF3 TBCEL LCP1 RNF139 BMF ID4 ANK1 RCAN1 CUL3 AFF1 SLC7A11 WSB1 SEMA3C MED23 NHLRC2 SPCS3 MOCS2 HOXA10 MANEAL AKAP12 NCKAP1 FAABTP ASNS PIK3R1 LPGAT1 WASF3 CPEB3 ZNF667 CREB5 HSP90AA1 ALG13 KLC2 SOCS5 MRPL50 DNAJB9 RHOBTB1 ZNF197 PANX1 RAB40A DENND1A GAL3ST1 PRELID2 EWSR1 FUS NBEA PM20D2 CAV1 DIP2A RAB43 ONECUT2 MCL1 AKT3 PALD1 PRDM16 PTPRK SMURF1 EN2 BACH2 MCC LRRC58 AGPAT4 UBTF PRKDC SLC38A1 DNAJC12 SYT11 AKAP9 PKP4 TRIM36

Column: pone.0046251.s010.docx-0-Supplementary_Table_S3_Commonly_identified_DEGs_after_FUS_EWS_or_TAF15_knock-down_1
Caption: center overlay of all the circles, and the commonly identified DEGs are listed in **Table S3**  List of commonly identified DEGs. The genes are also displayed by visual graphics in Figure 6B.(DOCX)  Click here for additional data file
Genes (31): CYB5R2 BEND6 EPHA3 NDRG2 COL3A1 C1QTNF6 GNG2 PRDM16 NCALD RAB3C PRUNE2 GAL3ST1 CD63 RHOBTB1 ETV4 SPRED2 TBX6 APP ALDH1A3 ZNF667 H4C14 GEM USP16 CAV1 HAPLN3 STAP2 SLITRK1 FAM43B JUNB RCAN1 ID4

Column: pone.0046251.s010.docx-0-Supplementary_Table_S3_Commonly_identified_DEGs_after_FUS_EWS_or_TAF15_knock-down_3
Genes (20): ARHGAP5 USP43 VSTM4 SLC6A9 HSPA1L RAB36 MAP6 AKAP12 LONRF2 OSTN CYP2E1 F3 SLC25A53 KHDC1 NEBL OR4L1 MAFF ANK1 RBMS3 BMP2

Column: pone.0046251.s010.docx-0-Supplementary_Table_S3_Commonly_identified_DEGs_after_FUS_EWS_or_TAF15_knock-down_5
Genes (19): CSTF3 ZCCHC12 AGFG1 GRIN1 SPATA33 SLC7A11 MYLK2 VEGFA CPLX1 LRTM2 PTGS2 NEDD9 TNC SULT4A1 PALD1 TASL DNAL1 IL20RB SNN

Column: pone.0046251.s010.docx-0-Supplementary_Table_S3_Commonly_identified_DEGs_after_FUS_EWS_or_TAF15_knock-down_7
Genes (15): EGR1 FAXDC2 FOSB FOS GEM ETV4 DIP2A ETV5 SPRY4 SCCPDH KRT222 SHISA2 PIK3R1 PPP1R3F CSTF3

Column: pone.0046251.s013.xlsx-Ark1-Unnamed_1
Caption: summarized in Table S4 and Table S5 and the complete list of DEGs in **Table S6**  List of DEGs. DEGs in HEK293-cells after siRNA mediated gene knock-down of the FUS, EWS, TAF15, or FUS+EWS+TAF15 proteins.(XLSX)  Click here for additional data file
Genes (910): SPRY4 NEBL CPEB4 ASMTL SLC7A11 SZT2 RHOC PKP4 GNG2 MTRES1 PTP4A3 PDZRN3 FKBP2 PRPF40A RBM4 CYB5R2 FAM174A SLC25A53 CYTH1 AGPAT3 ARHGAP26 MED23 FGFR1 TTLL1 URI1 MOCS2 SELENOP SYT11 PLCD3 PAK4 GNAT2 BSN WNK4 ANXA2 STAC WWC3 ARMH4 TEX14 PI15 TMTC4 FOSB KCNQ2 FOS MAFB SUSD6 HFE TTLL11 ELL3 CNIH2 CCN1 PIF1 DUSP15 MEGF8 ATF4 PHC3 EN1 OR2A5 TGM2 ZNF536 H2AC11 IRF7 ACSF3 CAV1 MPZL2 TNFRSF12A FOXD4L3 RNF139 PFKFB2 BRK1 SMOC1 KCNJ5 RAD51B POU4F2 RGPD8 L3HYPDH TMEM121B MAGEA12 MAGED2 CSNK1G1 PLEKHO2 NFATC3 KRTAP10-10 DIDO1 ALYREF COMP GSTO2 OR11H12 SYN2 OTOGL CREB5 VPS13A KHSRP METAP1D ATF3 GLYCTK SNAPC1 RAB40A PIK3R1 GOLGA7B NCALD DNTTIP2 ABCG1 IL20RB EN2 ABHD12 PHLDB3 NCKAP1 CTLA4 SECTM1 ANKLE1 HDHD2 TNC TIAM1 THAP2 TAGLN ACKR5 DDN PDZD2 YY2 TNFSF9 DPY19L4 DOHH CPT1A MAD2L1 SDSL SDCCAG8 PALD1 UACA RAET1G OR2B6 LUC7L PML ERBB3 HPCAL4 ERC1 GOSR2 RBM39 SYP FOXC2 ETV5 ATP4A TRIM46 MANEAL FTCD STRC USP9X PPP1R15A AP3B2 H2BC21 PLOD2 MTURN NQO1 ITGA10 ACTA2 SNX15 UTP25 LY6G5C P2RY11 USP28 INSIG1 MAPKAPK2 F3 PCDH18 PM20D2 MTMR8 SLC46A3 EPCAM CCL28 LAMA4 OLIG2 VEGFA ZNF385D SCGB1A1 AGPAT4 LRRN2 NUDT10 RGS12 ZCWPW1 STIMATE ONECUT2 EHMT1 ARL2 GGT1 USP43 CD2BP2 EEIG2 NBEA PC SLC6A17 KAZALD1 FNDC3A ESS2 C1orf116 RBP1 SOCS5 NECAB2 PRR5 LSM11 CCDC71 SMPD1 CSNK1G3 RIN2 GFRA3 UBE2Q1 METTL9 NDRG2 PLPP7 CSTF1 CHST4 TCTN1 HOXA10 CYP1B1 C6orf120 PIK3IP1 CEP44 FBXO2 SAXO2 LUC7L3 SEMA4D PRDM16 TVP23B PHF14 N4BP2L1 TMEM178A XCL1 FOXG1 ZNF134 SPAG8 PKIA RGMB KCNJ12 COQ9 ATG7 MUC20 HDAC9 PDE7B PKD1L2 FBXO17 LGMN TSPAN7 ARHGAP5 MAMDC4 A4GNT OSGIN1 SLC35D2 NFASC FUS PUS1 MAP3K10 MAPDA ANKRD29 H4C12 PIANP JUNB LHX3 RFX4 H2BC12 RWDD3 ALAS2 CEP15 OR11H1 IFT70A ABLIM2 ODF2 PRKDC APOBEC3F CYB5A TNFSF15 PCTP ZEB2 CERK SIMC1 RPL34 PRUNE2 HDAC7 KCNB1 TJP3 USP16 ELP1 DUSP4 AKT3 KHDC1 PIGG MTCP1 SLN PRAM1 ASNS ST8SIA4 TSC22D3 FAXDC2 ABCC2 XYLB VCL NEUROD6 SNCB SLC35D3 GATA6 KISS1R TMLHE OR8U3 NKX6-2 MYLK2 IFITM2 FGF17 LIPG SLC25A26 MCL1 CDH23 KCNB2 RBMS3 SHROOM2 EPX FIGLA IDH1 CPLX1 PSD MOCOS LHPP TMBIM1 CCDC27 RRM2 ATP2C1 LUM RPL41 GCDH TERF1 SLC2A11 HOXA6 H3C14 TAF13 IKBKE LIMK2 PRELID2 LONRF2 CSTF3 PPP1R13L STAMBPL1 H2BC5 DIRAS3 RPL36 FSIP1 CYB561 GCM1 TBC1D16 PPFIA4 DRAM1 ISCU WDR87 LAMTOR5 CAB39L NFKB2 FAABTP TNFAIP3 TMEM80 MYOM2 CHGA TBX1 TP53I11 PEX3 MTG1 MAPKAP1 TMEM245 CAPZB CATSPERQ PDK4 HOXB2 C1QTNF6 SPRED2 PGM5 MBD5 KLC2 ITGB1BP1 DNASE1L2 RPL8 USP6 FAM81B AMDHD2 H2AC18 MAP3K3 ZNF467 RERG HSD17B6 SNRPD3 TMEM145 RCAN1 FRAS1 GPER1 LPGAT1 BGN TRIM6 PLAG1 ZNF789 KLHL7 ACOX1 PMAIP1 WDR4 CLEC2D STN1 MAPK9 DENND1A BCL11B PIR HOXA2 RTKN CA14 HAPLN3 PIP5K1B RAB43 ZBTB20 CYCS TP53INP1 ADGRG1 MYH14 CCNB1 FECH CXCL12 FBXW8 CLN8 CPNE9 ELOVL2 UBXN11 BRWD1 ANKAR ARHGAP24 PTGS2 ZNF709 ZNF559 WASHC2C ZMIZ2 TAF15 RAC1 DTNBP1 RGP1 IDS GADD45A BAD PRELID3A DISP2 BACH2 FOXP1 HSP90AA1 SCN2B TASL KCNK12 STMN2 ZNF711 ZNF629 LARP6 NAP1L3 GADD45B ZNF365 ABAT KLHL3 SEC31B ZNF112 CD63 RUNDC3A ATG10 DEFB106B FMO4 HMOX1 CXCL8 TUB NDUFV3 DNAI3 ASPHD1 NXNL1 INHBE MFAP3L SPEG TPST2 SCOC FCGRT MYH3 FAM43B OTUD1 ALDH1A3 RASSF4 DHRS2 RHOBTB1 C8orf34 ABL1 PPP1R3F AMH TEKT3 SHISA2 IGDCC3 CITED1 LRRC17 HERC4 CHGB YWHAE ZNF197 PSMB9 RHOXF1 ZNF423 WNT5B SHANK2 MEOX1 CALHM6 CTRL S100A4 ZNF32 LYPD5 UBXN8 SNX31 GLRA1 DTNA SLC3A2 FOXK1 TAFA3 SERINC3 BOP1 EOLA2 RAB23 DIP2A GTPBP1 PCBD1 RGL2 NEDD9 EWSR1 COX11 MEGF9 ABTB1 UBE2I MAFF DFFA CCDC7 KRTAP19-1 RPL22L1 GPLD1 ARHGEF16 MTO1 CALCA FADS6 HSPA1L CD36 TBCEL SCG3 GLS2 DCDC1 SCCPDH ATF7IP2 MTMR12 TXNIP NHLRC2 UBE2V2 RARA DNAJB9 HIPK3 NSL1 COL3A1 SIDT2 JOSD2 OR4P4 BMF RPL39L KLC3 SHD GCSAM DNAL1 BAHD1 CFAP300 TUBA3E MAFG VSTM4 PARP16 DDIT3 LONRF3 PSPH L3MBTL1 EPHA3 NAP1L5 ACADVL ATP6V1G2 RAD51D EEF1AKMT3 DNAH17 FDXR LRCH4 SLC38A1 HFM1 HAL H2AC6 MSLN SPATA33 RFPL2 EBF2 TAB2 UNC80 CCND1 H2BC17 RAB36 ANKRD13D SERBP1 PLPP3 NFAT5 APOLD1 SACK1C ALG13 PLAC1 VEGFB AGFG1 PRMT1 THEM4 ZNF485 GAL3ST1 FBXL2 AK5 CDYL2 SULT2A1 ANK1 UNKL CA8 RBKS ZNF329 TNFRSF6B ETV4 ZNF268 NEB KRTAP4-7 ZNF688 TRIB3 SNAI2 KCTD14 TMED6 SUSD5 ENC1 PVALB CCN2 BEX5 CR1 NOL12 LCP1 H4C14 SCN4A HOGA1 BMP2 PLAT SUPT20H STAP2 SLCO4C1 BCL2 RNLS IL15RA DNAAF3 CRCP B4GALT5 ALDH3A2 IL1RAP DOK4 GBP5 EGR1 SMOX ADAMTS2 ST3GAL2 CPEB3 SLITRK1 TRAPPC2 SGPP2 TLR5 UBE2J1 KRT222 SRSF3 GAB1 SMURF1 PLXNA2 BAGE5 CACNA1G ABCF2 OR4L1 PSPC1 PLXND1 PDE5A ZNF649 WT1 PREP SPCS3 CELF3 MBD2 MSGN1 ZNF519 AADAT WSB1 GNB4 OPRL1 AQP11 PSPN GPR19 PLPP4 RRP9 ANG GRIN2A CUL3 FCAMR PGBD5 MECOM ZSCAN18 H4C8 CLDN14 C1QA ZNF667 SCAMP5 RDH12 TBXA2R PANX1 NUP98 INA CARMIL2 CAMK2N2 RWDD1 SULF1 PLS1 PDZD4 ID4 GEM ZNF211 CEBPB CRMP1 TBX18 PSMD7 UQCRC2 SYPL1 APP SLC1A4 H1-2 SYN1 NELL2 NREP SLC6A9 SEMA3C GNG4 HLA-DRB5 LARS2 ZHX1 DRC3 TDG HLA-DOA FBXO3 UNC5A MYL5 CGB1 PRKCSH TNFSF13B DCANP1 RNF135 SPC25 FKBP1A POLR3B SLC67A1 BEND6 TPD52L3 CNOT1 TSPAN12 COLQ FAAH2 DNAJC12 IL18BP ZNF654 APOC1 AGER ABCC5 CALCB OSTN SEC22C SLC7A10 BAZ2B PHACTR3 PTGES MAN1A2 CD82 ARRDC2 ADAM10 RAB3C GARNL3 ALG10B REL CRELD1 AXIN1 BAX KLHL41 SNN GABBR2 SYNC PDF KBTBD7 GSTM3 SULT4A1 HES5 CERKL CLDN4 FILIP1 CCNB3 ACTL6B KLF12 CFAP53 ABI3BP GRIN1 PRDM7 ST8SIA5 DENND2C ERN1 DEDD LRTM2 TMEM151A KCNMB3 GNL3 AFF1 UNC5B ECHDC2 AMBN BRCA1 LRRC58 WDR27 REC8 P2RX2 RRP7A ANKRD24 TCERG1 DOCK10 LRRC34 DNAJB14 GPR26 MCC CBX2 MAX HYAL1 FBXO11 CYP2E1 MAP6 APLP1 OTUB2 MPRIP OLFM1 FOXD4L1 LARP1B BABAM2 GMPPB CD84 PCK2 SHLD1 LRATD2 EIF6 PAG1 SLC16A4 EFNA3 TPRKB ITGA8 ZNF254 LITAF BEST1 DENND2A ATRX UBTF MRPL50 POLR1G NKD1 GPR137B KIF25 EID2B ETNK1 ZMYM3 CAMKK1 SLC8A2 ZNF585A BCKDHB ZBTB21 NEFM ATP5IF1 APTX AKAP9 TPMT ZNF470 NPHP1 PPM1B TRPS1 ID1 NLRP14 GPR83 UCN3 ACTR3B ASS1 TRIM36 TBX6 SMIM14 RIMKLB NEDD4L RORB CYP27B1 AGO4 PLEKHB2 PRKCB AKAP12 PHTF1 ZNF226 FUOM ELMO3 BAGE3 RBPMS2 MFSD2A RPS6KA2 CEL FA2H WASF3 ZCCHC12 GPR3 PTPRK SEMA4F MAP4 FFAR2
